Paper: PMC6021369
Source: Rummagene, which extracts columns of genes from supplementary tables. Genes are given as human symbols even where the study used another organism, and not in the table's order.

Column: 41388_2018_161_MOESM5_ESM.docx-0-Gene_ID
Caption: WNT signaling pathway (P < 0.01, Fig. 5a, detailed gene list in S Table **2**)  supplementary table 2(DOCX 15 kb)
Genes (18): AXIN2 BMP4 CCND1 CLDN1 EDN1 EPHB1 FGF18 FOSL1 GAST JUN L1CAM MET MMP7 MSL1 MYC NRCAM PPARD VEGFA

Column: 41388_2018_161_MOESM5_ESM.docx-0-Gene_Name
Caption: WNT signaling pathway (P < 0.01, Fig. 5a, detailed gene list in S Table **2**)  supplementary table 2(DOCX 15 kb)
Genes (16): AXIN2 BMP4 CCND1 CLDN1 EDN1 EPHB1 FGF18 FOSL1 GAST L1CAM MET MMP7 MSL1 MYC NRCAM VEGFA
